Paper: PMC4670726
Source: Rummagene, which extracts columns of genes from supplementary tables. Genes are given as human symbols even where the study used another organism, and not in the table's order.

Column: MSB-11-837-s006.xls-Docking_motifs_and_phosphorylat-Unnamed_1
Caption: presence of validated D‐motifs was analyzed in parallel with experimentally validated S/TP phosphorylation sites (**Table EV4**)  Table EV4  Click here for additional data file
Genes (37): AKAP6, APC2, ATF2, BMPR2, BSN, CBLB, CCNT2, CREB5, DOCK5, DOCK7, ELK1, ELK3, ELK4, HSF1, HSF4, INO80, IRS1, IRS2, JUN, JUND, KMT2C, MADD, MAPK8IP1, MAPK8IP2, MAPK8IP3, MCL1, MEF2A, MYO9B, NEO1, PDE4B, PPM1H, PRKAG2, RIPK2, RUSC2, SPAG9, TSHZ3, WDR62
